Paper: PMC9598654
Gene lists read by software from the paper's tables and supplementary files (Rummagene). Names were converted to human gene symbols, whatever the organism studied; row order is not kept.

Column: biomedicines-10-02387.nxml--Biomarker
Caption: conflicting when the reported index associations point to amino acid positions 45 or 97 (**Table 1**)  Genetic variants with evidence to support their ability to distinguish between PsA and cutaneous-only psoriasisHLA-BIL23R5q31 (IL4, KIF3A)PTPN22TNFAIP3KIR2DB3GNT2
Genes (52): CCL1, CCL20, CCL7, CD5L, CHI3L1, COMP, CPN2, CRP, CX3CL1, CXCL10, CXCL12, CXCL2, CXCL5, CYP27A1, DKK1, ESR1, FHL1, FLT4, GPS1, HAT1, IFI16, IL17A, IL17C, IL17F, IL2, IL23R, IL3, IL34, IL38, IL6, ISG20, ITGB5, KRT17, LGALS3BP, MMP3, MPO, POSTN, PRL, PTPA, SETD2, SNCA, SRP14, SRPX, STAT3, STAT6, STIP1, SYK, TBX21, TNF, TNFRSF11B, TNFSF11, VCP
